Paper: PMC12144195
Source: Rummagene, which extracts columns of genes from supplementary tables. Genes are given as human symbols even where the study used another organism, and not in the table's order.

Column: 41598_2025_3712_MOESM1_ESM.pdf-1-ID
Genes (16): HCFC2, TNFRSF1B, FITM2, UXS1, DICER1, SPCS1, SOCS1, PIGU, HEXIM1, ATG3, OTUD5, ZC3H3, PSMB8, MAP3K7, USP7, PIGT
